Paper: PMC2967297
Source: Rummagene, which extracts columns of genes from supplementary tables. Genes are given as human symbols even where the study used another organism, and not in the table's order.

Column: v1.xml-Table_2a-Gene
Genes (9): FGFR1, GHRH, NKX2-1, FSHB, POMC, LHCGR, CD40LG, KISS1, UGT2B4

Column: v1.xml-Table_2b-Gene
Genes (16): SRD5A1, IGF2R, IGF1, NBN, TGFBR1, PGR, TNF, PCSK1, SMAD7, PPARG, ANKK1, CYP19A1, POLG, FSHB, LHCGR, EIF2B4

Column: v1.xml-Table_4-Gene
Genes (10): CYP17A1, CYP1B1, AMHR2, APOE, CYP19A1, ESR2, ESR1, F5, IGF1, CCR3
